Paper: PMC12835298
Source: Rummagene, which extracts columns of genes from supplementary tables. Genes are given as human symbols even where the study used another organism, and not in the table's order.

Column: fnbeh-19-1703714.nxml-Table_1-Symbol
Genes (36): ABLIM2, AGFG1, AKAP5, AMPH, BASP1, BTBD8, CALM3, CDV3, CPLX2, CRIP2, CTTN, DBNL, EFHD2, EIF4H, GAP43, GPR158, HMGN2, HNRNPA2B1, LASP1, LIMD2, MAP2, MAP4, MAP6, MAPRE3, MAPT, MARK1, NRGN, NUCLEOLIN, RPL29, SGIP1, SH3KBP1, SHANK2, SNCA, SYNPO, TPPP, VIM

Column: fnbeh-19-1703714.nxml-Table_2-Symbol
Genes (15): ATP2B2, ATP2B4, CD81, CD9, GNG7, GPX4, GSTT2, INA, MYADM, NEFL, PLXNA3, RAP2B, SIRT2, SLC6A11, UBE4A
